Paper: PMC12758178 (part 1 of 2)
Gene lists read by software from the paper's tables and supplementary files (Rummagene). Names were converted to human gene symbols, whatever the organism studied; row order is not kept.

Column: KAUP_A_2576613_SM9712.xlsx-B-Unnamed_1
Genes (1135): PSMC4, GABARAP, NEDD8, ERGIC2, SPRY1, ADSS2, PTPRA, PLXNB2, HPCAL1, SRC, TMEM176B, BASP1, JPT2, ACP2, EPG5, TCAF1, PPM1A, MYL12B, PTP4A2, PIGK, PRCP, XPR1, TMEM9, APBB2, TMEM106A, ENPP3, VPS18, SYAP1, STEAP3, TM9SF4, SYT1, EIF5A, NUDT5, ATG9A, LAMP1, SLC16A6, STK11IP, MARCHF8, FKBP1A, TOM1, PSMD6, SPRYD7, TSPAN13, ACVR2A, FNIP1, C1QL1, IFNGR1, DENND6A, HID1, FAM234B, MON1A, CRIP1, TXN2, RABEP1, FUCA1, CLIC4, WWOX, CHMP6, LRP6, TACC1, SLC36A1, SLK, LMF2, SLC39A8, DHCR24, PSMG1, ITCH, SEPTIN7, VDAC3, ATP6V0D1, PA2G4, PSMA1, PREP, LAMTOR5, ASL, TM7SF3, MANBA, MON1B, SCAMP4, TPD52L2, CCPG1, SLC11A2, PEX11B, SLC29A3, SNX4, PPP2R5E, ALDH3B1, ZYX, LRP12, GIPC1, NEU1, GLOD4, GXYLT1, APLP2, HOMER3, VAMP4, TM9SF2, PSME2, PSMA2, LGALS8, PKM, IQGAP2, SLC12A9, RAP1B, RNF13, STRN4, ATP6V0A1, MILR1, UGP2, NAP1L1, RAB5C, PIGQ, ATOX1, GFPT1, ADPRH, CALM1, USP33, RBSN, TMED9, COPS6, FLOT1, MFSD1, SLC24A2, M6PR, PPP2R5C, DHDDS, ATP6V1E1, BORCS8, TTLL12, ARF3, WDR11, DOHH, VPS37C, TBC1D5, MIOS, CLN5, SNX27, DPYSL5, PFDN2, STX6, WWP2, EHD4, ACBD6, PSMD4, GRK2, CD276, OSTM1, B3GNT2, PFN1, CHMP2A, MAP1LC3A, MREG, IFITM3, PI4K2B, AP1G1, NDRG3, DGKE, PSMA7, SLC6A6, GGH, WDR24, EIF4EBP1, TWF1, CARHSP1, CTH, TOM1L2, FNIP2, STOML1, RAB3D, SHISA3, EFCAB14, SCPEP1, SLC6A15, SOD2, NTMT1, GCH1, A2M, GNAI2, TMEM132A, PTTG1IP, GOT1, CHMP1A, YWHAG, SEC23B, TSPAN18, CSTB, GCN1, SLC4A8, VPS45, TSPAN7, NHERF1, BRI3, TSEN15, PAFAH1B3, NRSN1, ARL15, PPP6R3, NSG1, PITPNA, GSTM2, PFKP, RUNDC3B, SEMA4C, WDR45B, APRT, PAFAH1B2, ACYP1, PYGB, TPCN2, CYFIP1, FAR1, SNAPIN, COL28A1, GDAP2, RNPEP, YWHAZ, BLVRB, PFN2, LITAF, PGM1, RHOG, NAMPT, RRAGA, SLC2A1, NIT1, CTSL, BECN1, FAM3A, ZDHHC21, PPP2R1A, KLHL9, MTF2, LAMTOR2, CCT4, PDCD5, SZT2, OGFR, PFKL, PDXK, PPIA, GABARAPL2, MPC2, WASHC4, CMPK1, WDR48, PRKAR1A, CCT6A, RABGGTB, IRGM, UBE2D3, CLCN5, GNB1, ANXA5, NAE1, GAA, SCARB2, SNX5, HRAS, RET, TRAPPC3, FDPS, SCAMP5, AP1G2, TRIM47, TUBB6, TMEM179B, STUB1, VPS11, RAB8A, VPS4A, SLC2A3, RAB22A, CTBS, STOM, LDHA, SLC6A9, SLC17A5, DNAJC5, DYNC1I2, HSPA4L, BORCS6, TRIM14, ADCY6, RHOB, GM2A, LRIG1, TPM4, SEC23A, BMP2K, SPRED2, ENOPH1, ADH5, NUS1, PRDX6, PSMC6, KXD1, MSTO1, PPP5C, TXNDC17, AP2S1, RNF149, TMED4, TMEM160, KEAP1, OTUB1, STMN3, PPAT, ABCA3, ALAD, ACAD10, ZFYVE26, ABHD11, EYA4, QDPR, MARCHF11, NME2, CAPN5, EXOC5, ATP6V1H, TKT, P2RX7, TMEM87A, TOLLIP, SMPD1, RAB14, COMMD2, STMN2, STX17, GSTM1, MFAP3, ABHD17B, PLAA, SEPTIN8, DDT, GRK6, NIBAN2, ARL2, GSTP1, XPNPEP1, CCT5, C12orf57, ABCD4, SPRY4, VPS35, VAT1L, CCT7, ZDHHC17, CACYBP, SPPL2A, AP1M1, NOL3, STXBP1, SEPTIN9, CIB1, ATE1, STMN4, DPP3, SLC7A6, ANKIB1, TFE3, LGMN, YIF1B, PIK3C3, AHCYL2, DEF8, LIPA, N4BP3, VPS35L, RAB5A, VPS33A, ATP6V1C1, VAMP3, RRAGC, SLC16A3, ATP13A2, STMN1, SUPV3L1, SERINC3, SYNGR1, RUFY2, ECPAS, PRKACB, SNX8, SEZ6L2, IFI30, VDAC1, SMS, USP12, CLCN4, BPNT1, DPYSL3, TXN, PSAP, ZNRD2, VDAC2, ACVR1B, RABGEF1, VBP1, IDH1, RNH1, NT5C, ZDHHC7, BST2, NAGA, ZDHHC2, FAF1, SH3BGRL3, ABCA6, SEPTIN2, MYG1, ACOT7, DPP6, VPS28, RPS27A, CLN3, MFSD6, UQCR11, CD63, BNIP3L, BRK1, PEX13, TM9SF1, PIKFYVE, ALDH7A1, SEMA4D, LAMTOR3, PTGR3, EEF1E1, F2R, TARS1, FKBP4, ZDHHC5, FLCN, SLC44A1, VPS37B, UNC93B1, REEP2, ATG2B, SNCG, MEMO1, PSMD12, CFL1, WASHC5, TUBB3, ACTR1A, TMEM63A, ENO1, SLC2A8, F5, SYN1, ATP13A3, ATRAID, DEPDC5, FUCA2, SIAE, ARF5, KRAS, MEAK7, PSMD9, PYCR3, STARD3NL, ARL1, PGLS, GUK1, FAM171A2, GNG4, COMT, BMPR2, RAB8B, SNX2, PIP4P1, RALB, NSG2, RAB2A, NAGPA, ANXA7, BACE2, PCBD1, WBP1L, IFITM2, DCTN2, PACSIN2, KHNYN, CLIP1, HOOK3, ATRN, OPTN, TMEM168, ACVR1, ATG5, NRN1, EIF4A1, HTR3A, RAB32, PFDN5, SEH1L, IPO5, GHDC, USP19, XPO5, ARL8B, PTP4A1, EEF2, TAGLN3, ABI2, APLP1, CTSZ, ADAM9, CBR1, MRPL32, RHOU, ISYNA1, NCKAP1, GUSB, GNB2, NUDCD2, SH3BGRL, PLSCR1, RMC1, ABCC5, TMED3, TRAPPC11, VTI1A, SLC2A6, MGRN1, PGAM1, RHOC, CAPN2, FRRS1, SHC1, SACM1L, MFSD8, ATP1B1, SNAP47, SLC35F6, TBCB, LTBR, CDV3, TMEM175, EMB, YARS1, CORO6, ZFAND2B, USP15, MIF, EBAG9, CIAO2B, RALA, VPS25, YWHAH, SLC41A2, TPST1, RAB4B, ARF4, STAM2, NDUFB9, PHGDH, DBI, PSMD5, MYADM, WASHC3, NAPA, MVP, PDZD8, PYGL, CNIH4, GSPT1, CCDC22, NDFIP1, SHMT1, NME1, PSAT1, USP47, ATP8A1, SV2A, ARL8A, HSPH1, AP3B1, ELAPOR2, FLOT2, APP, CPLX2, AHSA1, DLGAP4, COMMD5, CERK, CTSD, SPAG9, MTPN, ATP6V1D, ISG15, CTPS1, RNF11, PLSCR3, CTSO, SPNS1, PMM2, UFD1, PPT1, SPG21, TMEM50B, UNC119, UNC5C, FMNL2, DUSP3, HGS, SYP, TPCN1, ATP6V1F, CUL3, COPB2, SCRN1, PMVK, PAFAH1B1, MACROD1, NHLRC3, PACC1, WDR81, TMEM9B, ATP6V1G2, SLC39A14, RNF115, PTPN23, GBA1, RAB3C, RHOA, RBP4, BORCS7, PGD, THOP1, PSMC3, TIGAR, ARRDC3, PLBD2, PNP, KCNH2, TTYH3, ACLY, SPPL2B, MXRA8, NPTN, NUTF2, SPRED1, DYNC1H1, SLC30A6, LRIG2, RAB4A, CSRP1, GNA13, GDI1, TBCA, ABI1, TCP1, SOD1, P2RX3, WDFY1, ARPC1B, PPA1, LAMTOR4, VPS26B, PTGES3, CUEDC1, RAD23A, AP2M1, PSMC5, MLST8, LMBRD2, TBC1D17, TPM2, ARHGAP1, EIPR1, RRAS, VAMP7, CHST11, PDCD6IP, CAND1, TMEM127, WDR59, SERPINC1, CLCN3, MAP2K1, RABAC1, EXOC8, SGTA, ABCC10, UVRAG, MTAP, OSBPL1A, CD82, IER3IP1, PPP1R7, PLP2, CAPN6, PSMA3, PARK7, TMEM106B, RNF19A, TPPP3, FTH1, WBP2, FOLR1, NPC1, MCOLN1, TFEB, FMNL1, SLC38A7, THSD7A, CIAPIN1, NUDCD3, RHBDD2, SLC38A9, HDHD2, SAMM50, PSME1, UXS1, NAPG, TULP3, GNAQ, NSF, CNR1, NEDD4, ANXA4, GLRX3, UBE4B, VAMP8, PSMB2, ANO10, CCT8, EIF4H, APOB, RAB2B, SEZ6, COX7C, SLC7A5, CD81, PIRT, FABP5, TMEM59, KCMF1, GNAI3, GNG2, ENPP5, PLEKHB2, BSCL2, FUOM, SLCO3A1, TUBB, CCZ1, PARL, TYRO3, SCARB1, RPS6KC1, TMEM63B, VPS53, TXNDC9, LGALS3BP, ARL3, POLRMT, AGA, RAB21, SNX9, ICA1, VKORC1, STX1B, SPRY2, TUBB4A, SLC20A2, STX1A, TMC5, HIC2, WARS1, TNIP1, DYSF, NARS1, PPP1R14B, TOMM40, TUBB4B, PRRC1, FASN, VPS37A, BROX, RAC1, RUFY1, YES1, DDR1, DKK3, IKBKG, ACSL4, POMGNT1, SNX6, BORCS5, SCAMP1, ATL3, RRAS2, SRI, GAMT, RHEB, TSPAN2, NAF1, ATP9B, SEC11A, NISCH, TMEM165, ALDOA, BET1L, UBQLN2, UBA1, TUBB2A, THUMPD3, LTA4H, EPDR1, CHMP1B, YIPF4, TM9SF3, SH3GLB2, BLOC1S2, MAP7D3, PPT2, NPC2, ATRNL1, MCCC1, NCS1, HGSNAT, TPP1, RAP1GDS1, PLEKHH3, SLC38A1, RGS19, RAB9A, FASTKD4, ZPR1, TMEM176A, ATP6V1G1, DERL1, GPM6B, CYBC1, CNP, NECTIN1, NBR1, RUFY3, TBCD, MRI1, EEF1A2, VPS39, USP8, PIK3R4, SCAMP3, RAB5B, SSTR2, PPP2CB, CPLX1, VAMP2, AARSD1, SGCE, TSG101, PTPRJ, ICAM2, CTSA, TUBA1A, APOE, PLD3, GK5, GPR137B, CASP3, CDC42SE2, STX16, FAM91A1, ENPP4, LGALS1, PIP4P2, GGT7, GALNT2, MDH1, ASNS, ARSB, SLC35A2, IL6ST, HACD3, DNPEP, DCAF7, DNPH1, CDC42, MPP2, SNX16, TRAPPC12, MPZL1, GRB2, ACP1, PRKAR1B, HEBP1, PSMB6, IPO7, VNN1, GSK3A, SV2C, MAN2B1, SLC25A3, PLA2G15, TPD52, MARCKS, TTYH2, CLCN7, TUBB2B, SNX11, GAPDH, CLIC1, VCP, AMPD2, NAAA, UBL3, STARD5, B4GALT6, ITGA3, APPL1, TMEM115, ITM2B, ARF6, PGP, BLMH, SYNGR3, SNAP25, IPO4, EHD1, FGFR1, IMPDH2, GABARAPL1, GLUL, OGA, DLG2, RRM1, SLC12A4, GNG3, ASAH1, TMEFF1, USP9X, TSPAN31, PSEN2, TMEM192, CRKL, SH2D3C, FYCO1, UNC5B, HEXA, DAAM1, AGPAT4, SLC10A4, UCHL1, YWHAB, SLC9A8, VAT1, ACBD3, ANXA6, MAPKAP1, RUBCN, TPP2, CTSB, ADAM10, CHIC2, MYH9, ARFGEF3, RAP2A, STX4, UBXN1, PRDX1, OSBPL9, PLXNA4, AKR1A1, ARSA, WDR1, RAB39B, GLIPR2, SLC31A1, ABCB6, UBE2N, MBLAC2, JPT1, CRLF2, PSMB1, LNPEP, SLC30A4, OAT, COTL1, MFGE8, ATP6V1B2, ARHGDIA, MRGPRE, VPS41, NAP1L4, GNAS, UCHL3, VSIG10, CMIP, AARS1, EIF5, ATP6V0C, CKB, SDCBP, FSCN1, KLHDC10, CREG1, BLOC1S1, MTOR, PSMA5, CD248, RELT, GLO1, CHMP5, CDK5, MCFD2, GDI2, EEA1, GNAO1, UAP1L1, PHPT1, RUSC1, CDC50A, ARSG, CHMP3, LINGO1, CTU2, TBC1D15, NCSTN, MT3, SLC39A11, SLC15A4, HAP1, RANBP1, EEF1A1, TAX1BP1, CSNK1G1, ITFG1, AKT1S1, SRM, MIEN1, DNAJB1, YWHAE, DHFR, SNX12, JMY, FARSA, HPRT1, MINPP1, IST1, MAN2A2, VPS26A, ATP2C1, LASP1, HOMER1, ARPIN, LARGE1, NANS, PRDX2, DCAF8, TGFBR1, BMPR1A, SLC18A2, ESD, ANKRD46, WIPI1, SLC30A7, PI4K2A, TSPAN3, NUDC, GNS, EXTL2, TPI1, STX8, EPS15, TXNL1, B2M, GPR108, PTPN11, DCTN4, TMEM50A, PDXP, ENG, LAMP2, STX12, RAB35, GLB1, TNFRSF1A, CCT3, MAP2, UFC1, SLC26A11, CRB2, RAP1A, ACAP2, TAGLN2, RAB10, ATIC, RHBDF1, MINDY3, RAB3A, TMEM63C, HEXB, ATP6V1A, SLC7A14, AK1, GAP43, ASAH2, CLCN6, SERINC1, FLVCR1, ACAT2, LAMTOR1, SUSD6, CLIP3, ABRACL, PFKM, DDAH2, LARS1, YWHAQ, RRAGB, VEGFA, MAN2B2, CAPNS1, AACS, S100A6, ANKFY1, XKR5, PAIP1, RUNDC3A, RB1CC1, PRPSAP1, ITM2C, LMBRD1, CASD1, AP3D1, SNX1, DSTN, AZI2, RABEP2, STAM, NAPB

Column: KAUP_A_2576613_SM9712.xlsx-C-Unnamed_1
Genes (509): DCTN1, TMEM74, SPINT1, UBR4, TNPO3, SPRING1, GTPBP1, RAD23B, CCT2, STRN, SH3KBP1, DNAJC7, STXBP3, MVB12A, HSP90AB1, DDI2, ARPC3, RNF214, CARS1, CAMK2G, STK3, HEATR5B, DPYSL2, INPP4A, ATG3, RAB3GAP1, PRKACA, EVL, COMMD4, NADK2, ANP32A, EIF4B, PRMT5, PEBP1, CSK, LYPLA1, AP2A1, LARP4B, KLC4, MAPT, MAPRE1, STAT3, DAB2IP, BDKRB2, OLA1, YTHDF2, ABRAXAS2, BIN1, CSE1L, GMPS, ITSN1, PPP2R5A, CDC37, EPRS1, TSPAN14, ATG4B, UBE2Z, ACTR3B, SEC62, COMMD3, MAPK3, TCEA1, ELMO2, ARHGEF1, PSMD3, PRNP, TSN, LIMD2, AS3MT, FNBP4, VPS8, CAP1, SIRT2, CRMP1, COPZ1, HMOX1, EIF3L, SLC12A6, CMTM7, TNIK, GPC1, IARS1, MVB12B, DTD1, PRKAA1, MYL6, PAK2, AP5Z1, ACYP2, CBFB, F3, PSMC1, SEMA4B, NCAPH, SEPTIN11, PEF1, CORO1B, COMMD8, EML6, HSPB8, ALDH16A1, EIF5B, ETFRF1, DENR, SEC31A, IGSF8, MCTS2, GRHPR, CRIP2, HSPA14, MAPK8IP3, ATXN10, HDAC6, GOLGA7, WDFY3, NDE1, UBE2K, ATG16L1, SNF8, DUT, NUMB, HARS1, IDI1, PTGFRN, AP3B2, MLKL, DNM1, LRRFIP1, VPS52, NIBAN1, CLTC, SMYD5, PIN1, GART, SLC29A1, FLNA, RAB11FIP1, PSMD13, ST6GAL1, HERC2, PTPRF, CD74, PFAS, SUGT1, RARS1, VPS4B, BAIAP2L1, COPS2, AGFG1, PPP4R1, SLC38A2, PCP4, RALGPS2, CORO1A, FAM114A2, EXOC2, TRAPPC6B, DNAJC2, ACTN4, AFDN, GMFB, INPP1, AP1B1, CAMSAP1, SNX30, NUDT16, TMBIM4, KPNA4, KIF5B, SCAMP2, CTU1, PIN4, AP2A2, SLC7A1, VPS9D1, AP5B1, GET3, FHIP1B, HPCA, RAB31, LSM12, PSMD8, CPNE3, NRBP1, PSMD11, ACTB, MTMR4, RAB12, SMAD2, ACTG1, NBEA, PDLIM7, HSP90AA1, UBE2V1, PDCD6, INTS3, GCLM, EIF4EBP2, SPOCK2, PPP1R12A, SSC5D, PRUNE1, SNAP29, TPBG, SMYD3, LRRC8A, TNPO2, PAICS, TPM1, SWAP70, GINM1, FNTA, TYW1, CRK, FARSB, VASP, VAV2, CTTN, SFT2D2, STK26, CNDP2, COMMD10, TUBA4A, EIF2A, DPP7, PPP3R1, ADRM1, GNG5, DCTN5, PCDHB14, PBDC1, APOE, GSTM5, PIK3IP1, KARS1, UBE3A, EIF1, PEX19, ACTR3, PCDHGA4, CBR3, DESI1, HINT1, UBE2G2, BAG3, UBE2M, TMC8, MAT2B, COPS7A, DDHD2, PDLIM5, STRN3, PPFIBP2, ZC2HC1A, EIF3B, CNN3, ANTXR2, LYRM4, PPP1R11, AP2B1, CAPZB, CSNK1G3, COASY, SLC39A4, COMMD6, CNN2, COPS4, WASF2, DBNL, PFDN6, ADAMTS4, VAMP1, CYB561, ITPA, CHORDC1, ACY1, RNF114, LDLR, ALDH9A1, JAM3, RNF126, ZNRF2, CD151, SRGAP2, ARPC5, CORO1C, COMMD1, GALK1, COPS8, DISP2, PITPNB, CLTB, GRIPAP1, TSLIG1, SYT11, SCYL1, LMTK2, PPP2R2A, GLRX, OSTF1, PPP1R18, LYPLA2, CAPZA2, CYFIP2, ENTPD3, CCDC93, GGA1, TMEM258, LMTK1, LZIC, ABCE1, MAPK1, ASCC2, PDAP1, APEH, EGFL7, LRP1, CAMK2D, TACC2, RWDD4, CTTNBP2NL, PPP2CA, HAGH, NOTCH2, MMP17, CCDC50, SH3GLB1, EIF4E, MRPL3, ACTN1, ADSL, DBN1, PALS1, CDC42BPA, RABGAP1, PEPD, KIRREL1, DNM1L, TEX264, PSMD7, DYNC1LI1, COPS3, GNA11, IMPA2, MAP1B, NAXE, RAB18, YRDC, PTGR2, STK39, TRAPPC13, PXK, JAG2, PPP3CA, PTN, PLIN3, PSMD2, VIPAS39, ZFYVE16, MSN, TENM4, RAB11B, LGALS9, ARPC2, PRR11, ACE, SNAP23, FKBP3, MIB1, VTA1, FYN, BZW2, DYNLRB1, DCTN3, MCAM, MARCKSL1, RAB11A, CYRIB, ISCA2, ACOT8, TNPO1, COMMD9, UBE2H, CNBP, SORT1, CEMIP2, CELSR3, ACTA2, PRUNE2, GAPVD1, SEMA6D, PSMB7, LRP10, ACTR2, AP1S1, EPS15L1, CAVIN2, PSMB3, USP14, TLN1, ARL13B, NPDC1, DIP2B, GSTO1, SAR1B, UMPS, CUL4A, PPP1CC, BLVRA, YKT6, COX8A, ADAM19, ACTBL2, CNOT12, BCAS1, ACTR1B, BZW1, TAX1BP3, RWDD1, ARFGAP1, PRPS1, EFNA5, PSPH, PPP6C, GPX4, NT5C3B, CORO7, PCDHA9, THOC2, CAD, TWF2, TMSB10, PTPA, ARPC5L, SPART, UCHL5, PODXL, FLNB, PMM1, TANC2, ARPC4, ROCK2, COMMD7, GGA3, SLC25A24, TFRC, FBXO2, GFUS, FN1, AKAP12, CAB39, CD2AP, ARPC1A, MAP2K2, DARS1, WDR77, IMPACT, TMEM248, MTHFD1, ELFN2, TPRG1L, NECTIN2, HS1BP3, CNRIP1, PSMB4, USP5, ATP7A, TMED5, NIT2, NPEPPS, FLNC, SLC29A2, PSMD14, UBQLN1, LY75, TBC1D9B, HSPG2, AVIL, VPS13C, COBLL1, PSMA6, ELOVL1, TCEAL8, KIF5C, ADI1, DDX19A, EIF2B4, TXLNG, CLVS1, CEP55, SLIT2, NSFL1C, PLPBP, SPARC, TMOD3, XKR7, PPP1R21, TRIM32, GSK3B, MINDY1, LRSAM1, ETF1, GSR, TUSC3, PPID, LRP11, ARMC6, SPG11, LARP1

Column: KAUP_A_2576613_SM9712.xlsx-E-Table_S1E_Comparison_of_apoE4_proteomes_with_control_proteomes
Genes (1644): MRI1, TMED3, ACTR3, XPR1, GOLGA7, VKORC1, DDX19A, ACVR2A, ALDOA, VPS28, LYRM4, EIF4EBP1, TUBA4A, SEPTIN7, RAB8B, TSPAN3, SLC12A6, MIEN1, GCLM, APEH, EPRS1, WDR11, ATRNL1, SNX16, SEZ6, COMMD8, TXNDC17, PLXNB2, AP2A2, CPNE3, MAPT, RAB5B, TM9SF3, TSN, ASL, NAF1, SRC, CCT3, VPS35L, CNN3, TMEM168, SLC16A6, INPP4A, ENPP4, CSE1L, AP3B1, DUT, GNS, AP2B1, GALNT2, PRNP, RAB4A, PRDX1, NANS, VPS4B, PPP1R21, CAPZB, DDHD2, STMN3, CCDC93, PTGR3, CYFIP1, VASP, OSTM1, FKBP1A, SMAD2, UNC5B, PPP1R7, CTTNBP2NL, VPS25, QDPR, PPP1CC, RUFY3, ATG9A, PXK, MFAP3, DHFR, ZNRD2, NUDCD3, RAB32, PIRT, BORCS5, MON1B, TAX1BP3, ADSL, COMT, LAMTOR5, VPS35, GLRX, UBE3A, KPNA4, AP2S1, SMYD5, PPP2R5E, HSP90AA1, ACLY, CHORDC1, TPRG1L, PFKM, PLEKHB2, CTSZ, DTD1, PYGL, ATP6V0C, CTTN, GNAQ, RPS6KC1, HPCA, PSMC4, VNN1, ARF3, GNG2, LTBR, WASHC5, WASF2, ACP2, PACSIN2, GSTM5, UBA1, GDAP2, TMED5, CUL3, PTP4A2, NAXE, PSMD13, EIF4H, TM7SF3, BMPR1A, TMEM127, TFE3, ESD, EPDR1, DUSP3, CAPN2, PRRC1, PIP4P2, AKR1A1, SLC31A1, CUL4A, TRIM47, ZFYVE26, SLC6A15, S100A6, SYP, HTR3A, APLP2, TSPAN18, TTYH2, ELAPOR2, CAPZA2, ATP13A2, CCDC22, KIF5B, LDHA, TOMM40, ARL8A, CDC42, TMEM63C, ITCH, COPS2, GSTO1, GPC1, BLVRA, RHOA, PDCD6IP, PSMB7, SPRED2, CBR3, AVIL, PTPA, UBXN1, LRP11, CYFIP2, SNX27, ACYP2, ARPIN, PEX11B, SLC41A2, NBEA, BLOC1S1, RAB31, EBAG9, SEPTIN11, CLIC1, VIPAS39, PLP2, VDAC3, FYCO1, PDXK, LARP1, SHC1, VPS37B, MARCHF8, HRAS, GBA1, USP8, STXBP3, LAMP2, AP3B2, COMMD2, NDRG3, ATP2C1, APLP1, STX12, ADRM1, CKB, NAGA, CAMK2D, NTMT1, SLC38A7, SCAMP3, HID1, WWOX, SYT1, SMPD1, UVRAG, STAM2, JPT1, PSMD5, FGFR1, MAN2A2, B4GALT6, CLTB, RHOB, MYADM, TKT, GSPT1, ATOX1, ENPP5, PGP, ABCB6, TRAPPC12, PTN, SNAP47, RAB4B, ISG15, NUDC, NDUFB9, RAB2B, STOM, PACC1, TMEM176B, VEGFA, RRM1, EXOC2, TMEM165, CDC42BPA, SNAP23, CMIP, STX8, ACTR2, COPB2, HSP90AB1, PPT2, ARMC6, FMNL1, SEPTIN8, NUTF2, RAB11B, TAGLN3, LYPLA2, GUSB, SLC12A4, STX1A, CAMK2G, TTYH3, RAP1B, ACAP2, TPP2, NUDT16, NUDCD2, ARPC2, TACC2, SPRING1, SPOCK2, SEH1L, SNX5, RELT, VTA1, RABEP2, GRHPR, YIF1B, SLC25A24, CTU1, BIN1, PFDN2, ACBD3, CAVIN2, TPD52, SLC39A8, MYL12B, CHMP3, CRK, SH3GLB2, UBE2N, SGTA, MTMR4, BAIAP2L1, ANP32A, NARS1, PSMB4, FLOT2, PGM1, CARS1, TMEM9B, LGALS3BP, MAN2B2, BORCS6, TPM4, NIBAN2, MCOLN1, KLHL9, TNIP1, FUOM, OAT, ATRAID, GOT1, LINGO1, SNX12, SAR1B, TRIM32, EXOC5, CSNK1G1, MRPL3, MACROD1, SLC36A1, ABCE1, IMPDH2, UBE2H, PMM2, PRPS1, KHNYN, TMC5, ACTR3B, VAMP7, ERGIC2, SNX30, DENND6A, ABI1, PSMA5, RAB18, DYNC1LI1, CTSO, STRN4, PIN4, VAMP3, PTTG1IP, RNPEP, AP1S1, UBQLN1, TOM1L2, IST1, UCHL1, NCKAP1, COMMD7, GCN1, MAPK8IP3, PSMG1, RRAGB, DEF8, CAPNS1, CDK5, PSMB3, ANKIB1, C12orf57, CD74, PRMT5, ACTN1, SEMA6D, STXBP1, STMN1, CD63, PSMB2, NT5C, PPAT, EMB, PPP2CB, IFI30, PSMD9, DNAJC5, SRM, TMEM175, SLC38A2, NRSN1, CTSA, GNB2, STEAP3, WDFY3, TYRO3, CSRP1, ACVR1B, MARCKSL1, LAMP1, SLC39A4, SEPTIN2, PAFAH1B3, ACTA2, AP5B1, ADAM19, GLB1, SYT11, RUNDC3B, ARSG, ENPP3, AP1M1, MVP, GPX4, GABARAPL2, ANXA5, DCAF7, ATP6V1G2, PTPN11, TSPAN7, RNF11, NIBAN1, FKBP3, DCTN4, CAPN5, PTGFRN, MVB12B, GABARAP, SUGT1, SORT1, SPG21, TMEM87A, TXNL1, SLC38A9, EEA1, PLAA, RAD23A, ISYNA1, SEC11A, SLIT2, PIGK, MRPL32, IDI1, TBC1D17, PAFAH1B1, ATP6V0D1, SEC31A, CCT2, PLIN3, SLC30A7, PLXNA4, ARFGAP1, UBE4B, HDHD2, NCSTN, C1QL1, HSPA14, IGSF8, TRAPPC11, TMEM106A, LMBRD1, USP12, GMPS, FNIP1, NCS1, RNF214, PHPT1, COPZ1, ARPC1B, UBE2V1, FLNA, IKBKG, UNC5C, ADPRH, IFITM2, KRAS, PSMD12, ATG2B, CDC50A, SCAMP4, LTA4H, PGLS, PPP2R2A, ACTB, AP1G1, COTL1, ACP1, BPNT1, RNF19A, CIB1, EPS15L1, SEC23B, TBC1D9B, LRP6, USP5, MSN, CRIP2, PARL, PGAM1, GPM6B, F5, WDR24, MFGE8, ZDHHC21, YWHAH, KLC4, AGPAT4, VPS8, SH3BGRL, UBR4, RBP4, LGALS8, COBLL1, PSMD8, TMOD3, HEXA, LRP12, ACTG1, BORCS8, CPLX1, SPAG9, GCH1, SPPL2A, PA2G4, PPP2R1A, ATP9B, UAP1L1, ATP6V1H, LDLR, NPC1, CIAO2B, PPIA, VPS37A, RUSC1, GXYLT1, TNPO2, KCMF1, VPS45, ATP6V1B2, IFNGR1, ENTPD3, TMEFF1, KIF5C, TUBA1A, LMBRD2, CAB39, FABP5, HARS1, CRKL, VPS37C, ARPC3, RBSN, CHMP1A, VPS11, DISP2, RHBDD2, NEDD4, AARS1, PMM1, DCTN3, STAT3, DBN1, ACTBL2, IMPA2, SLC10A4, M6PR, BMPR2, PPP3R1, DLG2, SNX2, N4BP3, TPCN2, UNC93B1, CBR1, COX7C, ANKRD46, NHLRC3, GM2A, BASP1, VTI1A, ETFRF1, DBNL, DOHH, NISCH, CMTM7, YRDC, PTPRJ, MIOS, GGH, PTGES3, SPARC, LIPA, PPP2CA, TPBG, RAB8A, GRIPAP1, NUDT5, TRAPPC13, ACYP1, CLVS1, NAP1L1, PDLIM5, FUCA2, CD276, LGALS9, PEX19, PBDC1, CEMIP2, RAB14, UFC1, ATG5, FAR1, USP19, PIK3IP1, SLC7A5, IDH1, UBL3, BRK1, FARSA, OGA, MVB12A, PI4K2B, UBE2M, CLCN4, ATIC, STRN3, UFD1, FASN, SNF8, RUBCN, TM9SF4, TIGAR, STX16, GGA3, OPTN, PITPNB, VPS33A, IMPACT, DPYSL5, GPR108, PPP4R1, TMEM50B, VBP1, SAMM50, NSG1, COMMD10, TSEN15, COMMD6, CRMP1, SNX9, THUMPD3, PGD, VPS39, WWP2, MGRN1, CLIP3, DARS1, FAM3A, PAIP1, OSBPL1A, PEBP1, TGFBR1, APRT, PSMA1, USP15, CD248, PLSCR3, PDCD5, ZPR1, GSTM2, TXLNG, EIF4B, APBB2, ARF6, PI4K2A, GNAI3, SLC24A2, EPG5, AKT1S1, ACOT7, YARS1, YWHAQ, GALK1, WARS1, CNOT12, MFSD1, COPS3, ISCA2, FNIP2, CORO1B, STX6, LNPEP, COMMD5, MFSD8, SPRED1, EIPR1, HDAC6, MINPP1, CAND1, ANTXR2, RB1CC1, TOM1, ATE1, ABRAXAS2, F3, TUBB4B, SLC20A2, GLUL, SZT2, NAPG, GSR, MXRA8, PSMC6, GSTM1, SLC30A6, SV2A, ZNRF2, ELOVL1, CHST11, AFDN, PSMA2, RALB, DENR, APP, DYNC1H1, EVL, SNX8, RRAGC, TYW1, ICA1, SV2C, VDAC1, RAB35, RNF13, MBLAC2, DDT, MPZL1, BST2, TM9SF1, COMMD9, CLIP1, PALS1, RNH1, ENO1, ASAH1, SNX1, SPRY2, ZDHHC7, ABCA3, ARL3, CORO1C, PSEN1, RHBDF1, HPCAL1, ATP8A1, LSM12, ATP6V1A, TMC8, MAP2, SPRYD7, VAMP2, NUMB, SCARB1, LZIC, HSPA4L, SNAPIN, ECPAS, AP2M1, MTAP, UNC119, PIKFYVE, COL28A1, SEZ6L2, TUBB2A, PCP4, PTPRA, EPS15, BRI3, ABI2, TUBB, SCAMP5, ACSL4, NRBP1, DIP2B, RABEP1, LARGE1, USP47, SCYL1, TFRC, GNAS, DCTN1, ANXA7, EEF1A2, AARSD1, YWHAE, AKAP12, ADH5, ELFN2, YKT6, DHDDS, VPS53, DNPEP, ITSN1, TBCB, TSPAN13, TMEM132A, CCT4, NSF, UBQLN2, MEMO1, SPART, TNIK, SEMA4D, YTHDF2, TAGLN2, ACAT2, TPI1, ARL15, PODXL, TXN2, SPPL2B, MAPK1, SMS, CAP1, PKM, PIK3C3, WBP2, IQGAP2, ABCC5, NT5C3B, COMMD4, ATG16L1, AGFG1, DYNC1I2, COPS7A, RRAS2, LRRC8A, SLC7A14, RAB39B, SEMA4C, CCT5, CNRIP1, RUFY2, PPP2R5A, SLC25A3, CCDC50, APOE, VPS52, USP9X, RAB12, SPNS1, PSMD4, LAMTOR3, MAP2K2, TULP3, MARCHF11, FOLR1, KLHDC10, LYPLA1, NAMPT, GAA, STK39, NAAA, PTGR2, PLA2G15, ADAM9, RWDD4, NPC2, SEC62, PSMD3, TWF2, ABHD11, RAB3D, PSMB6, ADCY6, UBE2Z, RAC1, DDAH2, TXNDC9, CARHSP1, ACVR1, RAB21, PMVK, SSTR2, VAT1, SH3GLB1, GAPVD1, LMTK2, ANXA6, TMEM179B, LRIG2, UMPS, TAX1BP1, CDV3, HMOX1, TPST1, TMEM176A, MAPK3, TNFRSF1A, NAGPA, CDC37, SEMA4B, UCHL3, MAP7D3, NCAPH, BECN1, AS3MT, FLVCR1, ARL2, FAF1, PREP, SSC5D, MCTS2, SOD2, GRB2, NME1, TMEM115, MDH1, CTPS1, LGALS1, EML6, ACTN4, STX17, SLC39A11, DNAJC2, SLC18A2, DNM1L, DHCR24, TTLL12, SDCBP, HS1BP3, GNAO1, ASAH2, ALDH7A1, SLC29A3, RALA, CORO1A, LARS1, MYG1, ABCD4, NRN1, YWHAZ, ABCC10, PRDX6, EIF5B, ZFAND2B, DPP7, VPS13C, CLN3, TUBB2B, HOOK3, FHIP1B, PPP1R11, VCP, CD2AP, ARL1, THOC2, PDAP1, MYL6, NEDD8, CELSR3, TRAPPC6B, BCAS1, PLD3, MIF, PSMD7, PFKP, GRK6, EYA4, FLCN, UGP2, RAB11A, HAP1, CPLX2, CD82, SRI, TBCA, SLC9A8, GK5, NDFIP1, SCRN1, SLC2A1, PSMD11, SNX6, SPG11, ATG4B, INPP1, RABGGTB, ITFG1, VAV2, EIF4E, CHIC2, ATG3, HEXB, AGA, TPCN1, MAN2B1, DCTN2, PFN1, PLBD2, DSTN, FAM114A2, WBP1L, DPYSL3, ALAD, SLC17A5, GDI1, PSME1, ARPC5, COX8A, ATP6V1G1, SERINC3, SRGAP2, GGA1, PPID, ABRACL, SLK, ITPA, RET, GIPC1, PCDHA9, TMBIM4, SLC44A1, MTHFD1, ETF1, PRCP, LRP1, PIN1, STOML1, CTSD, TMEM192, ZDHHC2, PTPRF, DPP6, B3GNT2, SWAP70, PLSCR1, TPP1, PYCR3, MYH9, STX4, SH3KBP1, ADAM10, RPS27A, MSTO1, STARD3NL, UBE2G2, SLC2A6, ZDHHC17, SLC6A6, ANO10, GAP43, HERC2, PRKAR1B, NADK2, TMSB10, HSPH1, ALDH16A1, SPRY4, OGFR, GNG5, VPS9D1, PYGB, TCAF1, MRGPRE, TRAPPC3, MINDY1, TMEM248, CAMSAP1, ARFGEF3, RRAS, RNF115, ASNS, COPS4, CCT8, CAD, SLC26A11, BLMH, MPC2, IRGM, TCEAL8, TENM4, NAE1, HSPG2, UBE2K, ACOT8, BNIP3L, FLNB, RGS19, EIF4A1, AP1G2, SH2D3C, VDAC2, SH3BGRL3, SNX4, XPO5, DESI1, STARD5, WDFY1, TSPAN14, CTU2, DNPH1, CHMP6, ATXN10, SOD1, ZYX, MEAK7, PRR11, LMTK1, FASTKD4, EHD4, LAMTOR4, CCT7, ARF5, ATL3, PDZD8, SLC35F6, NPTN, USP33, SNCG, PSMA7, AP3D1, BLOC1S2, ACTR1B, GNB1, MAT2B, PAFAH1B2, ATP6V1E1, SNX11, DKK3, MAP1LC3A, DDR1, GMFB, CASP3, PSMD6, RANBP1, EXTL2, TBC1D15, STK11IP, DCAF8, PITPNA, TMEM50A, DERL1, PSMC5, SPRY1, PRKACB, GNG4, EIF5A, YWHAG, PPP6R3, TRIM14, NBR1, ADSS2, FDPS, MAP2K1, PRPSAP1, PPP1R14B, PRUNE1, STRN, IL6ST, BMP2K, HEBP1, VSIG10, NOL3, CHMP2A, SEC23A, AP1B1, ATP6V0A1, CBFB, RAB11FIP1, RHOU, SUSD6, PAK2, REEP2, TWF1, PRDX2, RAB5C, IPO4, HPRT1, DPYSL2, SHMT1, ARSB, GPR137B, SYNGR3, ELMO2, EIF1, PFDN6, TMEM106B, DCTN5, A2M, ANXA4, ACY1, LARP4B, MON1A, ICAM2, UBE2D3, ARL8B, EFNA5, NOTCH2, GNA11, ARPC1A, COPS8, CLCN7, TMEM63B, VPS26A, PDCD6, DPP3, FTH1, SCAMP1, TMED9, RAB3C, SLC2A3, PSMA3, RAB2A, NEU1, GINM1, PSMD14, NIT2, ITM2B, PHGDH, TEX264, FNTA, SLC30A4, SNAP25, CCPG1, GNAI2, VPS26B, TPM1, PIK3R4, LGMN, PARK7, XPNPEP1, RNF114, CCZ1, EIF3L, MANBA, ENG, CD151, KARS1, EIF3B, TMEM74, MFSD6, BZW1, CORO7, SCAMP2, COMMD1, WDR77, LRP10, ARRDC3, SLC35A2, KXD1, FAM91A1, WASHC4, SLC39A14, IPO5, YWHAB, RHEB, TNPO1, AMPD2, NAP1L4, CNIH4, CCT6A, BORCS7, GSK3A, SIAE, TSLIG1, MTPN, PPP3CA, TNPO3, AHCYL2, TMEM59, STK3, DAAM1, IER3IP1, EFCAB14, PFAS, PSMC3, CREG1, CHMP1B, TCEA1, PRKAA1, PEX13, CYRIB, PIP4P1, HGSNAT, HSPB8, ASCC2, SUPV3L1, CD81, MAP1B, PCDHGA4, AZI2, ARL13B, TPD52L2, SMYD3, PSMA6, HACD3, GFPT1, CRLF2, PRUNE2, NHERF1, OSTF1, CFL1, PPP5C, EIF2B4, SLC2A8, ATP6V1F, CNP, AHSA1, PPM1A, CYB561, THSD7A, RAP1A, ENOPH1, RMC1, EEF2, ARF4, RUFY1, RAP1GDS1, GFUS, ZC2HC1A, WDR48, NIT1, SLC16A3, UXS1, PCDHB14, TPPP3, EIF5, PSME2, LMF2, FNBP4, TMEM258, PEPD, KEAP1, DEPDC5, SLC7A1, P2RX3, TCP1, SLC7A6, ARSA, TUBB6, CTBS, TMEM160, PDXP, INTS3, CSTB, CLN5, SLC38A1, VAT1L, TUBB3, LRRFIP1, POMGNT1, CUEDC1, CNR1, MMP17, SLC11A2, TOLLIP, PPA1, PFN2, MPP2, GUK1, SPINT1, PDLIM7, LIMD2, BZW2, SYNGR1, FLNC, GLO1, CEP55, NDE1, GHDC, ATP6V1C1, MTOR, DBI, GNA13, DYSF, SGCE, MCAM, EIF2A, AACS, NSG2, ARPC4, ARPC5L, LY75, COMMD3, PAICS, CNDP2, HAGH, STMN2, DYNLRB1, ARHGAP1, JAM3, SLC6A9, GLIPR2, OSBPL9, BLVRB, TMEM9, VPS18, ZDHHC5, CTSB, USP14, TACC1, CLCN6, CSNK1G3, TSPAN2, DLGAP4, TXN, TPM2, TMED4, VPS4A, FRRS1, GAPDH, RUNDC3A, ADI1, PSMB1, ITM2C, CASD1, EIF4EBP2, OTUB1, BAG3, LRIG1, DNM1, CRB2, P2RX7, YES1, CTH, CHMP5, HGS, MCFD2, ACBD6, CNBP, LRSAM1, PFDN5, PTPN23, CTSL, TFEB, GLOD4, PSMD2, RWDD1, RARS1, EEF1E1, SLC29A2, NAPB, LAMTOR1, SHISA3, ST6GAL1, JAG2, RAP2A, IPO7, CLCN5, TANC2, PCBD1, FBXO2, ADAMTS4, MREG, TBCD, GTPBP1, DAB2IP, OLA1, MAPKAP1, XKR7, RABGAP1, RAB10, TUBB4A, GGT7, PFKL, HEATR5B, MCCC1, SEPTIN9, TSG101, VAMP1, SFT2D2, RAD23B, HOMER1, MARCKS, GSK3B, CORO6, DNAJB1, ATP13A3, TM9SF2, GSTP1, CALM1, SLC12A9, STMN4, PEF1, HOMER3, CLCN3, AP2A1, COPS6, ATP1B1, FARSB, PPFIBP2, NECTIN1, TUSC3, FAM171A2, ARHGEF1, KCNH2, PPT1, WDR81, SLC4A8, JPT2, TMEM63A, SYN1, EEF1A1, WDR1, ATP7A, MTF2, AK1, ACTR1A, STAM, CIAPIN1, SLC15A4, IFITM3, PPP6C, WDR59, NAPA, PSEN2, CERK, HIC2, CNN2, FMNL2, SNAP29, GABARAPL1, DDI2, GRK2, RNF149, APPL1, PPP2R5C, SYAP1, BET1L, PIGQ, VAMP8, RABAC1, KIRREL1, NECTIN2, GNG3, LAMTOR2, CDC42SE2, SERINC1, GLRX3, ALDH3B1, UQCR11, CAPN6, RNF126, ARHGDIA, THOP1, PSMC1, VPS41, FKBP4, EGFL7, PPP1R18, STK26, ALDH9A1, RAB5A, UCHL5, GET3, XKR5, ABHD17B, WDR45B, MILR1, WASHC3, TLN1, TARS1, CLTC, F2R, ACAD10, SIRT2, RAB3GAP1, PSPH, DNAJC7, ROCK2, ZFYVE16, ACE, PSAT1, TSPAN31, GDI2, VAMP4, CLIC4, PLEKHH3, LASP1, RAB3A, SACM1L, SLC29A1, CRIP1, IARS1, SCARB2, BACE2, ITGA3, MINDY3, HINT1, MLKL, PRKAR1A, RAB9A, MIB1, COASY, RAB22A, PTP4A1, SLCO3A1, ABCA6, NPEPPS, WIPI1, YIPF4, EXOC8, NPDC1, STX1B, GART, ATRN, CACYBP, MAPRE1, FN1, B2M, FLOT1, RABGEF1, SERPINC1, EHD1, APOB, ATP6V1D, RHOG, CMPK1, NUS1, LITAF, NME2, FUCA1, NSFL1C, CSK, FYN, PLPBP, AP5Z1, SCPEP1, POLRMT, DGKE, BROX, FAM234B, BDKRB2, BSCL2, CYBC1, RRAGA, MLST8, PSAP, FSCN1, JMY, MT3, PPP1R12A, GAMT, STUB1, ANKFY1, PRKACA, RALGPS2, RHOC, PNP, TBC1D5
